Source: Rummagene, which extracts columns of genes from supplementary tables. Genes are given as human symbols even where the study used another organism, and not in the table's order.

Genes (15): CCR7, B3GAT1, CD80, PTPRC, NCAM1, CD14, CD86, TIGIT, CD4, CD33, CD27, CD28, KLRK1, IL7R, KLRB1
Column: jitc-14-1-s002.pdf-4-Specificity

Paper: PMC12820842
